Paper: PMC13539215
Gene lists read by software from the paper's tables and supplementary files (Rummagene). Names were converted to human gene symbols, whatever the organism studied; row order is not kept.

Column: FSN3-14-e72340-s002.csv--CTD
Genes (22): MAPK3 MAPK1 TGFA CDK6 CDC42 RELA ITGB2 EGFR RB1 CCL2 HMGB1 CDK4 CXCL8 IL6 IFNG CDKN1A HMOX1 AHR TNF CXCL10 CDKN1B AGER

Column: FSN3-14-e72340-s002.csv--Genecards
Genes (22): PRKCB MMP9 NFKB2 METTL14 PARP1 WEE1 HIPK2 BAX CASP3 PRKCA HIF1A SLC5A2 METTL3 PNLIP STAT3 BRAF NOX4 NFE2L2 NFKB1 TRPV3 ATP5F1C PTPN6

Column: FSN3-14-e72340-s002.csv--SwissTargetPrediction
Genes (15): HSP90AA1 MMP1 AKR1B10 LGALS1 MMP2 IMPDH2 MMP8 MMP7 SLC28A3 PRKCA AKR1B1 MMP12 APP IMPDH1 MMP13
